Paper: PMC6059744
Gene lists read by software from the paper's tables and supplementary files (Rummagene). Names were converted to human gene symbols, whatever the organism studied; row order is not kept.

Column: or-40-01-0206.nxml--Gene
Caption: According to the prognostic correlation coefficient β-value (**Table III**)  The P-value and the β-value of signature genesA2ML1COBLOVOL1CCNE1MMP10SCGB1A1ESCO2GPR115
Genes (8): A2ML1, ADGRF4, CCNE1, COBL, ESCO2, MMP10, OVOL1, SCGB1A1
